Paper: PMC8144443
Gene lists read by software from the paper's tables and supplementary files (Rummagene). Names were converted to human gene symbols, whatever the organism studied; row order is not kept.

Column: fphar-12-661304.nxml--Gene
Caption: verified using the BLAST-like alignment tool. The oligonucleotides used for qPCR are listed in **Table 2**  The primer sequences used for real-time quantitative polymerase chain reaction analysesGAPDHBDNFCXCL10CCL12JUNBIL-1βIL-4
Genes (5): BDNF, CXCL10, GAPDH, IL4, JUNB
